Paper: PMC7952727
Gene lists read by software from the paper's tables and supplementary files (Rummagene). Names were converted to human gene symbols, whatever the organism studied; row order is not kept.

Column: 41467_2021_21841_MOESM3_ESM.xlsx-Down-regulation-Gene_names
Caption: proteomic analyses in UMRC6 cells cultured in control (200 μM) or cystine-low (cystine starvation; **1**)  Supplementary Table 1
Genes (12): AMACR, COBLL1, DPYD, GALNT14, GPX4, MKI67, MYO18A, S100A4, SQSTM1, SYNE2, TJP2, WDSUB1

Column: 41467_2021_21841_MOESM3_ESM.xlsx-Up-regulation-Gene_names
Caption: proteomic analyses in UMRC6 cells cultured in control (200 μM) or cystine-low (cystine starvation; **1**)  Supplementary Table 1
Genes (15): ASNS, COX17, CTSC, HMOX1, IFRD1, MTHFD2, NEU1, PCK2, PHGDH, PSAP, PSAT1, SLC1A5, SLC3A2, TRIAP1, WARS1
